Paper: PMC9046892
Source: Rummagene, which extracts columns of genes from supplementary tables. Genes are given as human symbols even where the study used another organism, and not in the table's order.

Column: kjpp-26-3-183.nxml--Gene_symbol
Caption: subjects with normal or abnormal coronary endothelial function, top ten genes were differentially expressed (**Table 3**)  Top 10 genes that are differentially expressed in blood outgrowth endothelial cells from subjects with normal or abnormal coronary endothelial functionUBE2G2SNORD45CSNORD45ASNORD45BRABGGTBSLC16A3POLR2CPNO1CEMP1AMDHD2
Genes (7): AMDHD2, CEMP1, PNO1, POLR2C, RABGGTB, SLC16A3, UBE2G2
